Paper: PMC12596146
Source: Rummagene, which extracts columns of genes from supplementary tables. Genes are given as human symbols even where the study used another organism, and not in the table's order.

Column: rbaf053_supplementary_data.docx-2-HUVEC_genes
Genes (7): BGLAP, KDR, SPP1, GAPDH, IBSP, NOS3, VEGFA
